Paper: PMC9441874
Source: Rummagene, which extracts columns of genes from supplementary tables. Genes are given as human symbols even where the study used another organism, and not in the table's order.

Column: Table_2.xlsx-Sheet1-Unnamed_7
Caption: < 0.001 having the most significant fold changes ( Figures 3B, C ) ( **Supplementary Table 2**)  Click here for additional data file
Genes (36): RNF145, SLTM, TNFSF13B, LARP1B, SMC4, AKAP7, DPYD, BRD10, FCF1, CD74, AKAP9, NBPF1, SHOC2, FTH1, KMT2E, ANP32E, UBAP2, UPF3A, CHD2, ARID4B, MIER1, HBB, LARP7, ZFC3H1, PTPN12, CEP295, SNRNP48, ZC3H6, TKT, ATRX, HNRNPA2B1, SEC62, NSRP1, METRNL, MAN1A2, MVP

Column: Table_4.xlsx-Sheet1-Unnamed_7
Caption: = 0.021 being the most significantly altered circRNAs ( Figures 5B, C ) ( **Supplementary Table 4**)  Click here for additional data file
Genes (19): FBLN2, THBS1, TPM1, TIMP3, NDRG1, STK24, HEXB, SERPINE1, ISM2, FLT1, CANX, SERPINA1, COL1A1, ABI3BP, PEA15, CRIM1, IGF2, FN1, CD63

Column: Table_6.xlsx-Sheet1-Unnamed_7
Caption: chr11:5247807|5269717 (log2FC = -10.62, adj. p < 0.001) ( Figures 7B, C ) ( **Supplementary Table 6**)  Click here for additional data file
Genes (932): RSU1, PEAK1, FAM120A, EZH1, VIRMA, SFMBT1, RBM41, GPBP1L1, DCUN1D4, SRBD1, VPS36, DGCR8, SCFD1, ERMARD, PHF3, AMD1, DENND4A, KAT2B, UBR2, USP32, SLC11A2, UHRF2, UGGT1, VWA8, AP2A1, PPP2R1B, C2CD3, LMO2, SEC22A, N4BP2L2, ZRANB1, ZNF277, YIPF6, MPP1, SHOC2, CSPP1, CD36, HNRNPC, MARCHF8, DCP2, NPL, CHD9, STAM, G3BP1, SLAIN2, STAU1, NSUN2, AP3S2, SEC24B, EEF1AKMT1, SCLT1, ATF2, ILRUN, MKLN1, C1orf50, MED21, SCNM1, TALDO1, SELENOI, IPO11, ITGAL, CRPPA, YPEL2, AGTPBP1, HIPK3, THADA, BAZ2A, CEP57L1, RLF, NDUFS4, CDC27, ANP32E, FOCAD, ELK4, SHKBP1, STRN3, AMFR, STAU2, BRD10, SP100, SRSF4, MIB1, HBA1, MANBA, LEPROTL1, EWSR1, ZNF79, STX17, CHD1L, MCM10, TM7SF3, DERL1, SPG11, RHOT1, TTC39C, MARK4, PPWD1, ANKH, C2orf42, C21orf58, NEDD4L, ATAD5, TRA2B, SUSD1, SNX5, CAPRIN1, NEMF, OGDH, CDKL1, BMPR2, KDM4B, PIAS2, ABCG2, KAT6B, PI4KB, CEP85, ARID2, ERMAP, CD99L2, WAC, FGD4, UBE2J2, BNIP3L, AURKA, KMT2C, CFDP1, FAM114A2, DTL, KMT2E, ZC3H6, CNIH4, COA1, ARL6IP1, MOB1B, DROSHA, TNRC6A, NDUFA10, MCU, CNOT6, DCAF12, UBA52, NPAT, GTF3C2, CHPT1, DEK, RFX3, VMP1, SEC14L3, ZC3H18, NCAPG, SLTM, TSPAN5, SCYL2, PASK, DOP1B, UBAP2, FBXO11, FANCM, RSF1, KLHL8, SPECC1, GOLGA1, ANKHD1, TMEM181, TRAPPC8, UBE4B, IL15RA, DHDDS, HAT1, RELL1, KIF5B, WWC3, NFIA, TRIP12, SLC25A16, ZFYVE26, PPP6R2, RPAP2, IGF2BP2, BAZ1A, SFMBT2, SCAP, RARS1, RERE, MARK3, LNX2, UCHL3, CCNE2, SCARF1, ITSN1, KATNAL1, PDS5B, PAN3, HECTD4, SKA3, RAD23B, ABCC5, UTY, CARF, LETMD1, MBOAT2, SOS2, URI1, DYRK1A, CCDC138, CLASP1, CTNNB1, ATRX, GSE1, SLC14A1, DPF3, SETD2, VPS37A, LDLR, BIRC2, UBXN7, NAP1L4, DENND1A, DNAJC2, MYL4, MAD1L1, SLC20A1, DCLRE1B, TSPAN14, BANP, CEP162, TBC1D31, USP33, NCOA1, VPS35, SNX1, SMAD4, MTRF1, CDC7, NUP54, FIRRM, CHD6, WIPI1, DNMT1, AFF2, PDAP1, ASH2L, AGPAT4, ZNF451, NEK1, PLCL2, UBE3A, CLIC2, KIFAP3, CDYL, CTCF, EPHB4, DNA2, MAPK1, MED13, ZMYM4, UBR1, TNPO3, DDI2, QSER1, GCAT, USP12, TOLLIP, SLC25A26, PPP1CB, SLC10A7, RSRC1, CCDC126, RAD54L2, VAMP3, DHTKD1, RPA1, FBXW7, SLC35D2, RNF38, PLEKHM3, ZDHHC21, SMARCC1, TENT2, GCLM, PCNT, CEP20, SLC6A9, HBB, GAB1, RIPOR3, POC1B, AFF4, MYO9B, MAP2K4, BACH1, MORC3, ERCC6, ANKFY1, MED27, PSEN1, TRAK2, GIGYF2, RNF10, MAP3K1, NR2C2, ANKRD17, NUP35, PLPBP, ATP2B4, CCDC88A, TIMMDC1, FASTKD1, TRIM33, TBC1D1, MARCHF7, MITD1, CCDC66, RAD18, SWT1, RBM38, ARHGAP5, FECH, CCDC9, USP25, UBE2D2, STT3B, DHX29, PHC3, NUP50, REPS1, SLC39A8, MRPL22, ZFAND6, GNAQ, PCMTD1, DNAJC16, FNIP1, LCOR, WNK1, NPRL3, WAPL, TTC13, EMSY, ZBTB35, TET2, MLLT10, UBE2I, YY1AP1, SENP1, ESYT2, UBAP2L, MAPK8, BMP2K, CCAR1, RDH11, RSL1D1, ZC3H13, PPM1A, ASXL1, FOXP1, DNAI4, HECTD1, NCAPH, PTPN4, LBR, QTMAN, FDFT1, KIAA0232, RALY, SLC15A4, ADGRA3, USP6NL, CEP43, IKZF1, JAK2, UGGT2, GABPB2, ZNF207, PTPRA, MBNL3, SKP1, RACK1, CAMKMT, ATAD2B, CLK1, ZNF493, PDHX, SEC31A, GAPVD1, HIBADH, BPTF, TTPAL, AKR1E2, VAPB, ZNF292, MGAM, HYCC1, PRMT5, ZFYVE1, PIK3CA, PDCD11, RABGAP1L, SUPT20H, EDIL3, CLPX, CASP8AP2, USP34, USP48, RNF168, RBM33, CRKL, MFSD8, SUZ12, PAK1IP1, CDK13, TUBGCP3, METTL3, FKBP3, PRC1, FBXO7, TMTC3, FAM117A, SLC38A9, HP1BP3, SLF1, PHKB, TUT7, MIA2, C1GALT1, DAP3, TMEM245, GNB4, SLC37A3, ATP2C1, FLVCR1, ZNF730, EPS15, IQSEC1, PDZD8, UTP4, ATF7IP2, NSMCE2, PUM2, SAFB2, SETD3, CUL3, FOXK2, NEK7, TPRA1, TFDP2, CDC25C, ATG14, GDI2, SRCAP, RNF13, USP14, NUP107, PCMT1, PUM1, QSOX2, KLHDC10, RBM39, ETNK1, GNB1, FNBP4, SPPL3, RBL2, ZNF680, UGP2, MTMR3, VRK1, HBA2, ELF2, MACO1, ARFGEF2, BCAS3, SMG1, POLR2A, CHCHD3, ATAD2, PTBP3, PTK2, RBM27, DICER1, FANCL, ZNF236, TBPL1, ELL2, SLC22A23, SLC38A1, RPS6KC1, ABCC4, TXNDC16, PRPSAP2, SPTA1, ADD3, BUB1, EPB41, FANCA, EIF3H, ZMYND8, GCLC, NCOA6, RNF19A, BARD1, CSNK1G3, TDG, REV1, BRIP1, PCGF6, ATP5F1C, ARPIN-AP3S2, ERICH1, RAPGEF2, ORC4, NUP153, CRY2, TMEM138, PARN, CERS6, PAIP2, TFDP1, CDH1, XRN1, TLCD4, CNOT6L, EIF4G3, KLC1, TAF2, DDX17, THOC2, RNF11, CEPT1, ZNF525, C6orf89, NNT, ANKRD36B, ALS2, CNOT1, ACYP2, VPS50, COG2, DZIP3, SPG21, AMBRA1, ETFA, MINDY3, GPATCH2L, OGG1, UBXN4, RHEB, CENPI, YTHDF3, ZNF81, NEIL3, LSM14A, KLHL24, KANSL1L, GYPB, USP4, GABPB1, RNF145, ZCCHC2, MAP4K4, MED1, ABHD2, SERINC3, FAM53B, UBXN2A, TM9SF3, LRBA, HERPUD2, SNRK, INO80, IRAK3, ASPH, KIF24, NCOA2, TFRC, SCAF8, LMBR1, EZH2, ZNF789, PHLPP2, LARP4, RNF216, PPP2R5C, SUCO, TMEM59, UROS, APOOL, LDAH, CCDC34, ATP23, PSMD1, POLD1, EIF5B, METTL9, TBC1D12, HERC1, OGA, SIRT5, MYBL2, HAUS6, FGGY, ZC3H7B, ATG9A, LRR1, ZNFX1, R3HDM1, CR1L, ORC5, PDE3B, SOX6, ANKIB1, FHIP2A, ITGAX, UBAC1, NFAT5, UBN2, NMT1, PIP4K2A, UBQLN1, OAT, SMARCA5, CPSF2, DMTN, USP15, PMS1, AFTPH, FAM13B, FOXN3, CSGALNACT2, LANCL1, CCNYL1, DYM, TEX2, HBG2, DDX6, GPBP1, TASOR, UBR5, TPX2, YAF2, RC3H1, TMEM128, CDC42BPA, FBXW4, CHAF1A, RSBN1L, GRHPR, CCT3, PIP5K1C, SAV1, VPS13A, ASH1L, ZC3HAV1, MAP3K5, TANK, STIL, ABCB10, SAXO6, CCDC7, NCAPD2, RCL1, KNTC1, EDEM3, DNAJC6, NFE2L2, AFF1, SLC2A14, PRKCB, RGS10, LRCH3, TRPM7, NUCB2, GLE1, PPDPF, MYCBP2, ZSWIM6, MAZ, PANK3, NHLRC2, PDS5A, VAPA, GSK3B, TBC1D23, STXBP5, XPR1, SLC33A1, NEK9, MINPP1, SHOC1, TBCD, SETDB2, DOCK11, EP300, CFLAR, SSH2, ATP7A, RNF24, TRIT1, DYNC1H1, ZNF91, H2AZ2, TMED2, OPA1, MATR3, NOLC1, ZFC3H1, VPS35L, INTS6L, RALBP1, MIER1, EMB, ATXN10, ASAP1, LARP1B, PCGF5, SLC36A1, HSD17B12, STK17B, MFSD11, RNF138, UXS1, YME1L1, ZZEF1, PLXNC1, NUDC, PHIP, FARSA, ANP32B, EIF2AK1, RAB3IP, SLC25A39, NFATC3, RHAG, REV3L, FBXO9, RBM6, NBAS, PRKDC, PTP4A2, RAB3D, TDRD3, TCEANC, XPO7, ARHGEF12, RMND5A, RBM5, PIAS1, RICTOR, USP7, ANKRD11, SMAD2, ZFY, POLR3C, YWHAE, ATP11B, SMARCC2, NUP98, XPO1, KIDINS220, SLC45A4, MAPK9, ATP6V0A1, OMA1, AP2B1, BRWD1, FKBP8, DDB1, SEPSECS, KRABD5, DENND6A, ICE2, TXNL4B, MDN1, ARCN1, CAMSAP1, AGK, CCT2, UIMC1, HELZ, POLE2, ZEB1, KIF23, AKAP7, GLS, HPS4, ASCC2, LIN54, PRRC2C, CLEC16A, TMEM165, SGMS1, TRIM58, SNX13, PICALM, RNASEH2B, EEFSEC, SIPA1L1, KNL1, LNPK, FIP1L1, RACGAP1, RBL1, RANBP2, ILKAP, AREL1, CTDP1, FBXO30, MAN2A1, CCSER2, MASTL, RHOBTB3, DCAF6, EXOSC1, NUSAP1, DNAJC5, RBX1, PLEKHM2, RBM23, FRMD4A, WDR33, SLC8A1, ARMC8, FOXN2, MIS18BP1, CCDC14, UBE2G1, CCNB1, UBE2K, PDCD10, EIF5, MMD, ANK1, COX5A, DCAF17, CHD2, AGO2, NEDD1, DYNC2I1, MGA, LARP4B, RNF19B, RAB23, DNAJB12, TMEM50A, EYA3, USP1, MED13L, TMEM135, SEC62, SLC25A37, TSN, SP3, GUK1, CSE1L, RHBDD1, AKAP10, MAN1A2, ZKSCAN1, ZNF124, SCMH1, KDM4C, SMC3, IFNGR2, TMEM131L, EHMT1, ERBIN, CEP295, TERF2, ZFAND4, FCHO2, PABPC1, CDK5RAP2, PDE8A, ADIPOR2, ABI1, ZNF800, NRIP1, ZNF638, STX6, TOP1, PPP6R3, OGT, NSD2, BACH2, SDF4, PTTG1IP, CARM1, CREBBP, FBXL3, BICRAL, FOXJ3, FRYL, CD55, RANBP9, WDR20, NUP62CL, JAZF1, MBNL1, PTPN6, HAGH, IGF1R, SMC4, CA1, TNPO1, SLC43A1, ZDHHC3, GALK2, RGCC, NOL10, CORO1C, HUWE1, SEMA4B, TNRC6C, BACE2, LZIC, XRN2, TMCC2, CDK8, VPS13B, PPP3CB, ZGRF1, ATF6, SPAST, PMPCB, ECPAS, RPS6KB1, KHDC4, NIPBL, ATXN2, CAPZA1, TOP2A, ZWILCH

Column: Table_1.xlsx-Sheet1-Unnamed_7
Caption: hsa-SMARCA5_0005 (log2FC = -8.88, adj. p < 0.001) ( Figures 2B, C ) ( **Supplementary Table 1**)  Click here for additional data file
Genes (229): ESYT2, CNOT6L, ABHD2, PUM1, ZNF626, SOX6, DNM3, TGFB1, LARP1B, NSUN2, STAM, GNB1, QTMAN, NUP153, CLPX, UIMC1, SMARCC1, ZNF644, SMARCA2, PNN, DNAJC6, RPAP2, ASAP1, GDI2, EFCAB13, AFG2A, CHMP5, ATM, RAB11FIP1, CRCP, USP25, SENP6, SCNM1, EMC2, PDHX, MAN1A2, ERBIN, DIAPH1, YPEL2, BROX, SMC1A, VMP1, CFLAR, POLK, JARID2, MGA, RBM23, FAM13B, KTN1, PDLIM5, PDZD8, FNBP1, PLPBP, GTF2I, RSU1, VRK1, RBM39, TFEC, CAP1, BIRC6, ELF1, UBAP2, NAP1L4, LZIC, SCLT1, DDX6, TIPIN, NIPSNAP2, UBE2Q2, ANKAR, RCAN3, ALAS1, MBOAT2, CLK1, NEIL3, SETD2, TAOK1, TGFBR3, PIK3C3, EIF4E3, MDM2, SMG1, SLTM, ZNF680, EPB41, ATP8A1, CDK17, FBXW7, MFAP1, USP33, STK10, CAPZA1, NCOA1, SPPL3, SSR1, CDR2, TFDP2, CAPRIN1, CDYL2, CCDC9, KIF16B, RBM5, BANP, DNAJC2, EEA1, RGS10, SOS2, STAU2, SUPT5H, ZBTB44, HIPK3, WDR20, RAD54L2, ZC3H13, MBNL1, FAM53B, RYK, CDK14, TMEFF1, SLF2, MED12L, RPN2, TSPAN15, RILPL1, NCOA2, PICALM, EXOSC1, SIAE, CLNS1A, RARS1, NCKAP1, INO80, FBXO9, ARHGAP10, ME2, UBE3A, KRABD5, RELL1, ITGAL, NEMF, CAMKMT, PHACTR4, SYF2, BPTF, NAXD, ZCCHC2, DNAJC16, PDS5A, ARHGAP21, LRCH1, CNTLN, PTGES3, EIF4G3, SSH2, SLAIN2, CEP70, TTC13, ASXL1, RERE, DENND1A, HERPUD2, YY1AP1, SMARCA5, PRKACB, MORC3, CHD2, PDIA4, VAMP3, RAB3IP, KPNA5, CHMP4A, ARHGEF12, GIGYF2, ZC3H7B, TNRC6C, XRCC5, FCHSD2, PAK1IP1, ASPH, ARID4A, PTPN12, TLK1, KMT2C, UBXN7, IRAK3, PAIP2, PMPCB, UBXN4, MRTFA, DDX21, SIPA1L1, CAMTA1, RNF168, DOCK11, WDR41, XRN1, ZNF766, CEP135, RUNX1, FAM120A, ACAP2, SH3GLB1, RFC1, CDK8, SANBR, UBR5, ZCCHC7, MEF2C, SLX4IP, POMT1, ZC3H12C, HCLS1, BBX, SEC62, VN1R1, NFAT5, CDYL, ZNF609, TNRC6A, APLF, KMT2E, RHBDD1, SLC9A9, ABCA13, SLAIN1, DRC8, PHC3, MCU, STK40

Column: Table_3.xlsx-Sheet1-Unnamed_7
Caption: patients, including 17 up-regulated and 14 down-regulated ones ( Figures 4B, C ) ( **Supplementary Table 3**)  Click here for additional data file
Genes (22): LMOD1, DYNC2I1, LARP1B, UBAP2, PDCD11, ARID4B, CALD1, ATRX, FRA10AC1, HNRNPM, MAN1A2, RDX, GAPVD1, RSBN1L, PRRC2C, JCAD, TPM2, DNAJC1, RSF1, MTDH, FCGBP, ANKRD36

Column: Table_5.xlsx-Sheet1-Unnamed_7
Caption: hsa-GTF2IP4_0001 (log2FC = -2.99, adj. p < 0.001) ( Figures 6B, C ) ( **Supplementary Table 5**)  Click here for additional data file
Genes (458): FN1, PAPOLA, BRF1, CDC27, GPR107, RACGAP1, NFKB1, TAF4B, PIP5K1A, HPS5, NDUFA10, CDK13, AREL1, TNS4, HIF1A, PHC3, NAA15, PDZD2, LIN54, CPLANE1, OPHN1, BBX, TMCO4, SLC2A13, RAPGEF2, TTC28, DCUN1D4, STX18, ARB2A, NAP1L4, DDX60, KIF20B, ARHGAP5, LARP4B, ZFC3H1, ARCN1, USP48, SLC20A1, GSAP, MYH10, ADAM9, SNX1, PABPC1, RGCC, GPR155, KMT2C, SENP6, PXYLP1, CTNNBL1, TBCK, SEC11A, SLC6A2, FMR1, CEP192, TAX1BP1, CCDC47, DDX17, ARIH1, POLA1, HM13, IFT25, ANP32E, ELP3, PAPPA, GAK, CDC14B, PARD3, EXOC6B, PAN3, NUDC, RAB3D, PANK2, ASH1L, IST1, ZMYND11, UBAC2, CDK8, PSEN1, ETFA, OAT, IGSF1, ATP6V1D, TAF9, OGA, UBE3C, SORBS1, CCT2, MTM1, SGCE, CEMIP2, KAT6A, RNF168, ZCCHC17, SEC24A, BNC2, ATR, CEP85L, ABRAXAS1, MYO19, PKN2, PDS5A, KYNU, SCMH1, PPWD1, TIMMDC1, ZNF83, PPOX, AKAP12, PDXK, RBPMS, ATP11C, CANX, CPEB4, PIAS1, MCTP2, TMC1, ERCC6L2, IQGAP2, ATAD2, SLF2, UBE2G1, GLG1, ADGRL3, PALS1, VAPA, TRPM7, RBM6, TMCC1, PIK3R3, GARRE1, ZNF207, CSPP1, SLC41A2, ADAMTS6, EEA1, RSF1, SYNJ1, NOL12, VPS35L, ATXN10, SNX13, ERC1, AP2A2, AMBRA1, RERE, UBE2R2, USP34, IFNGR2, CEP128, MGAT5, GUCY1B1, MAN1A2, HOOK3, RC3H2, COP1, HP1BP3, COBLL1, WWC2, EPB41, DOCK1, PLEKHG1, UBAP2, GRK3, SSBP2, TRUB1, DNAAF11, AGAP1, SCAF11, SETD2, LSM14A, KMT2E, TMEM245, BIRC6, ATP5PB, ZNF236, HIPK2, ESCO1, EIF3M, PLCL2, ELF2, KIF16B, RHBDD1, FRA10AC1, DLG1, CLIP1, ZMYM5, YARS2, LATS2, MRE11, NUSAP1, ANKRD12, EML1, BTAF1, SGMS1, SIPA1L1, BRAF, LNPEP, ATP6V0A1, SVEP1, SH3GLB1, FNDC3A, UEVLD, HUWE1, PGAP1, SOCS7, BZW2, FRYL, ZNF148, OCRL, NSFL1C, IBTK, TFG, ATF7IP, LPIN2, SLCO2A1, DTNBP1, VGLL3, GNAI1, USP33, ETNK1, RNF13, MTMR3, APLF, TANC1, PRMT5, LIFR, AASS, ANO2, FCHO2, EPS15, MASTL, DYSF, DYM, GGCX, CEP350, ENPP1, SS18, RAPGEF5, STAT3, TUBGCP3, AFF1, TMEM38B, FAM13B, RFC1, RPAP2, SLC22A23, AKR1A1, SECISBP2L, WDR20, EHMT1, FNDC3B, NPAT, RNF34, KRIT1, ATP6V1E1, GIGYF2, UBXN2A, MAPK6, RHOBTB3, EXOC6, STRN3, NPLOC4, SLC7A2, SFMBT2, MSH3, PTK2, DNAH14, KIAA1549, MYO9B, NSD3, ERCC6, SEC31A, DEPDC1B, AOPEP, WSB1, CLNS1A, TRIP12, FRMD4A, MVB12B, ZBTB11, CEP20, FOXJ3, CTNNA1, DCP2, ANKRD13A, SCNM1, DENND4C, RPS6KB1, F13A1, UGGT2, HECW2, PRDM5, GPD1L, KCTD3, PAPPA2, SRP54, HNRNPC, CCDC90B, USP32, PLEKHA5, FHDC1, DCAF1, CDK17, QKI, HDAC5, TNKS2, CORO1C, GAB1, PMS1, DCAF6, CMPK1, TMEM59, RNF217, REV3L, FANCB, EPAS1, ZMYM4, PRKAG2, GOLGA2, TEX9, IRAK3, RAD23B, CAMSAP1, MUC16, CCDC91, OGDH, MED12L, SLC26A7, MAPK4, CACHD1, PUM1, DNAJA2, ZCCHC2, LIG3, NAA16, TNS3, RICTOR, XPR1, UBASH3B, SLC38A9, ITCH, EFCAB13, ABCA5, KIDINS220, TTC13, SPATS2L, USP1, GREB1L, GPBP1, PTPRK, USP46, NR1D2, ALMS1, DAGLB, ITSN1, CHD2, SETDB2, TUT4, PALLD, TTC7B, PLPBP, GPATCH2L, HECTD1, RNF19A, CLIC4, USP6NL, THAP4, PDHX, GSE1, ARHGAP18, APBB2, FAM13A, BRIX1, VWA5A, KPNA3, GLI3, EP300, TLK1, MARK4, VPS13A, USP45, ISM1, RALY, EMSY, PIGN, TXNDC16, CNOT10, FAM169A, BCL2L13, ARHGAP10, KDM3B, LYPLA1, MAPKAPK5, BAZ2A, AGTPBP1, FBLN1, PAWR, APLP2, IARS1, ARFGEF1, CRIM1, SUPT20H, DROSHA, PHACTR2, SBDS, ASAP1, BKGD, LAMA2, ESYT2, ITFG2, SMG1, NCOA1, PLEKHM2, TGS1, HMGCL, DMC1, MYO1F, ISOC1, SEC62, TPM3, GINM1, TNFRSF11A, CEP112, PTPN12, TENT2, SHANK2, CEP57, NCKAP1, ACER3, PLIN2, FUT8, MYCBP2, BRWD1, MAN2A1, CSTF3, MVP, FBN2, CATSPERB, LARP4, ABCD3, TMEM41B, VAV3, WWC3, SHOC2, MIER1, SLC43A2, SMARCA2, ADAM12, PSMA4, XPO1, PPP6R3, TEX10, MAML3, RSL1D1, CTNNB1, UBXN7, ZNF528, CNOT7
